Source: Rummagene, which extracts columns of genes from supplementary tables. Genes are given as human symbols even where the study used another organism, and not in the table's order.

Genes (14): CDK6, TP53, CCNE1, CCNA2, MDM2, CDKN2A, CDKN1B, CDK4, CCND1, WEE1, CDKN1A, CDK1, CCNB3, CDK2
Column: genes-15-00209.nxml-Table_1-Cell_Cycle

Genes (13): BECN1, PTEN, PIK3R5, AKT1, MTOR, ATG14, RPTOR, PIK3R4, PIK3C3, PIK3CA, RICTOR, RPS6KB1, PIK3R1
Column: genes-15-00209.nxml-Table_1-PI3K_Signalling_Pathway

Genes (13): ARAF, SOS1, RAF1, SOS2, HRAS, MAPK1, NF1, BRAF, CHRM3, MAP2K2, MAP2K1, KRAS, NRAS
Column: genes-15-00209.nxml-Table_1-MAPK_Pathway

Genes (7): CD47, CTNNB1, ABCB1, CD274, FZD2, FZD5, FZD10
Column: genes-15-00209.nxml-Table_1-WNT_Signalling_Pathway

Genes (12): VEGFA, FLT1, IGF1, TGFA, MET, PDGFB, KDR, FGF1, EGFR, VEGFC, HGF, FLT4
Column: genes-15-00209.nxml-Table_1-Growth_Factors

Genes (8): SMAD7, SMAD4, CD44, SMAD2, TGFB1, TGFBR2, TGFBR1, MYC
Column: genes-15-00209.nxml-Table_1-TGF-β

Paper: PMC10888097
